Paper: PMC11745334
Gene lists read by software from the paper's tables and supplementary files (Rummagene). Names were converted to human gene symbols, whatever the organism studied; row order is not kept.

Column: pnas.202414018.nxml-Table_1-Phenotype
Genes (9): ADGRB2, ANKRD12, EP400, GIGYF1, IHO1, KDM5B, NCAM1, RHOB, TPTEP2-CSNK1E

Column: pnas.2414018122.sapp.pdf-4-GIGYF1; pnas.2414018122.sapp.pdf-10-GIGYF1
Genes (7): ANKRD12, EP400, GIGYF1, IHO1, NCAM1, NRN1, RHOB

Column: pnas.2414018122.sapp.pdf-6-Region
Genes (10): ADGRB2, ANKRD12, CSNK1E, EP400, GIGYF1, IHO1, KDM5B, NCAM1, NRN1, RHOB

Column: pnas.2414018122.sapp.pdf-7-Gene
Genes (5): ANKRD12, CSNK1E, GIGYF1, IHO1, NRN1

Column: pnas.2414018122.sapp.pdf-12-Gene
Genes (22): AMT, ARHGAP27, ARIH2, ATP2A1, BSN, CAMTA1, CHST10, CMKLR2, COL7A1, DNAJC11, DPYD, HYI, KANSL1, KCNC4, KMT2A, LONRF2, LRRN2, PPP2R2D, PTPRF, SDCCAG8, SGIP1, ZBTB22

Column: pnas.2414018122.sapp.pdf-13-BSN
Genes (19): APOBR, BTN1A1, FBXL16, GRK4, H3C3, KANSL1, LENG8, MCM9, MTMR2, PLEKHM1, PPP2R2D, RBL2, RGS12, RMC1, SBNO1, STK4, TET2, TOP6BL, UBE2Z

Column: pnas.2414018122.sapp.pdf-25-Region
Genes (8): ANKRD12, CSNK1E, EP400, GIGYF1, IHO1, NCAM1, NRN1, RHOB

Column: pnas.2414018122.sapp.pdf-26-Gene
Genes (9): ARHGAP27, ATP2A1, BSN, CHST10, KANSL1, KMT2A, LRRN2, PPP2R2D, ZBTB22

Column: pnas.2414018122.sapp.pdf-28-Gene
Genes (19): AMT, APOBR, ARHGAP27, ATP2A1, BSN, CHST10, H3C3, HYI, KANSL1, KCNC4, KMT2A, LONRF2, LRRN2, MTMR2, PPP2R2D, PTPRF, SBNO1, SDCCAG8, ZBTB22

Column: pnas.2414018122.sapp.pdf-29-RGS12
Genes (20): ARIH2, BTN1A1, CAMTA1, CMKLR2, COL7A1, DNAJC11, DPYD, FBXL16, GRK4, KANSL1, LENG8, MCM9, PLEKHM1, RBL2, RMC1, SGIP1, STK4, TET2, TOP6BL, UBE2Z

Column: pnas.2414018122.sapp.pdf-42-Gene
Genes (7): BSN, KCNC4, NCAM1, NRN1, PTPRF, RHOB, SGIP1

Column: pnas.2414018122.sapp.pdf-46-Gene
Genes (7): ADGRB2, ANKRD12, CSNK1E, EP400, GIGYF1, KDM5B, NCAM1

Column: pnas.2414018122.sapp.pdf-47-Unnamed_6
Genes (9): APOBR, ARHGAP27, DPYD, KANSL1, PLEKHM1, RMC1, SBNO1, SDCCAG8, UBE2Z

Column: pnas.2414018122.sapp.pdf-48-AMT
Genes (14): AMT, APOBR, ARHGAP27, ATP2A1, BSN, BTN1A1, CAMTA1, CHST10, KANSL1, MTMR2, PLEKHM1, PTPRF, RBL2, SBNO1

Column: pnas.2414018122.sd01.xlsx-Dataset_S1-Dataset_S1_LOVO_results_for_significant_gene-trait_pairs; pnas.2414018122.sd02.xlsx-Dataset_S2-Unnamed_1; pnas.2414018122.sd04.xlsx-Dataset_S4-Dataset_S4_Results_from_gene-based_collapsing_tests_with_diseases; pnas.2414018122.sd05.xlsx-Dataset_S5-Dataset_S5_Results_from_gene-based_collapsing_tests_with_psychosocial_and_cognitive_traits; pnas.2414018122.sd08.xlsx-Dataset_S8-Dataset_S8_Results_from_gene-based_collapsing_tests_with_other_traits; and 1 more
Genes (10): ADGRB2, ANKRD12, EP400, GIGYF1, IHO1, KDM5B, NCAM1, NRN1, RHOB, TPTEP2-CSNK1E

Column: pnas.2414018122.sd03.xlsx-Dataset_S3-Unnamed_2; pnas.2414018122.sd06.xlsx-Dataset_S6-Unnamed_16; pnas.2414018122.sd07.xlsx-Dataset_S7-Unnamed_15
Genes (39): AMT, APOBR, ARHGAP27, ARIH2, ATP2A1, BSN, BTN1A1, CAMTA1, CHST10, CMKLR2, COL7A1, DNAJC11, DPYD, FBXL16, GRK4, H3C3, HYI, KANSL1, KCNC4, KMT2A, LENG8, LONRF2, LRRN2, MCM9, MTMR2, PLEKHM1, PPP2R2D, PTPRF, RBL2, RGS12, RMC1, SBNO1, SDCCAG8, SGIP1, STK4, TET2, TOP6BL, UBE2Z, ZBTB22

Column: pnas.2414018122.sd10.xlsx-Dataset_S10-Dataset_S10_Biological_and_medical_role_of_identified_SES-associated_genes
Genes (49): ADGRB2, AMT, ANKRD12, APOBR, ARHGAP27, ARIH2, ATP2A1, BSN, BTN1A1, CAMTA1, CHST10, CMKLR2, COL7A1, DNAJC11, DPYD, EP400, FBXL16, GIGYF1, GRK4, H3C3, HYI, IHO1, KANSL1, KCNC4, KDM5B, KMT2A, LENG8, LONRF2, LRRN2, MCM9, MTMR2, NCAM1, NRN1, PLEKHM1, PPP2R2D, PTPRF, RBL2, RGS12, RHOB, RMC1, SBNO1, SDCCAG8, SGIP1, STK4, TET2, TOP6BL, TPTEP2-CSNK1E, UBE2Z, ZBTB22
